Source: Rummagene, which extracts columns of genes from supplementary tables. Genes are given as human symbols even where the study used another organism, and not in the table's order.

Genes (2133): A4GALT, AADAC, AARS1, ABAT, ABCA4, ABCC8, ABCG5, ABHD2, ABHD4, ABHD6, ABI3BP, ABLIM3, ACAA1, ACADVL, ACAT2, ACER3, ACLY, ACO2, ACOT6, ACOT7, ACSL1, ACTA2, ACTB, ACTG1, ACTG2, ACTR1B, ACTR2, ACTRT3, ACVR1B, ACYP2, ADAM19, ADAM2, ADAMTS20, ADAMTS4, ADAMTS7, ADAMTSL4, ADAP1, ADD1, ADGRB2, ADGRB3, ADGRE1, ADGRE3, ADIPOQ, ADIPOR2, ADORA2B, ADORA3, ADRA2A, AFM, AGAP1, AGAP4, AGFG1, AGPAT5, AGRN, AHCY, AHNAK, AIF1L, AIMP1, AJUBA, AK3, AKAP14, AKR1B1, AKR1C3, ALAS1, ALDH1L2, ALDH2, ALDH3A2, ALDH6A1, ALDOA, ALDOC, ALPK1, ALPK2, ALPK3, AMELY, AMOTL2, AMPD1, AMPD3, AMY2A, AMZ2, ANGPTL5, ANK2, ANKEF1, ANKH, ANKRD40CL, ANKRD46, ANKRD9, ANLN, ANP32B, ANPEP, ANTXR2, ANXA1, ANXA5, ANXA7, AOPEP, AOX1, AP2B1, AP3D1, AP3S2, AP4E1, APC, APCDD1, API5, APLP1, APMAP, APOA2, APOBEC3A, APOC3, APOD, APOL5, APP, ARCN1, AREG, ARHGAP10, ARHGAP20, ARHGAP21, ARHGAP28, ARHGAP33, ARHGAP5, ARHGEF10L, ARHGEF4, ARHGEF5, ARID4B, ARID5B, ARL16, ARL2, ARL3, ARL6IP4, ARL6IP5, ARL8B, ARNT2, ARPC2, ARSJ, ASAH1, ASCL1, ASPA, ASPM, ASRGL1, ATAD2, ATF3, ATF4, ATG3, ATL1, ATOX1, ATP1A1, ATP1B1, ATP1B2, ATP4A, ATP5F1B, ATP5IF1, ATP5MC1, ATP5MC2, ATP5ME, ATP5MG, ATP5MJ, ATP5PB, ATP5PD, ATP5PO, ATP6AP2, ATP6V0B, ATP6V0C, ATP6V0D1, ATP6V1E1, ATP6V1F, ATP6V1G1, ATP6V1G2, ATP6V1H, ATP8B4, ATP9A, ATPAF1, ATXN10, ATXN3L, ATXN7, ATXN7L2, AUP1, AURKB, AVPR1B, B2M, B3GALT1, B3GAT1, B3GNT3, B4GALT5, BAALC, BACE1, BAG6, BAGE, BAIAP2L1, BAMBI, BAZ2B, BBS2, BBX, BCAP31, BCAS1, BCHE, BCL2L2, BCL3, BCLAF1, BEND2, BEX1, BEX2, BEX3, BEX4, BFSP1, BGN, BHLHE41, BIN1, BIRC2, BIRC5, BLK, BLOC1S1, BLOC1S2, BMERB1, BMP3, BNC2, BNIP3, BRINP2, BRSK1, BTBD3, BTN1A1, BUB1, BZW1, C14orf119, C18orf54, C19orf33, C1QTNF5, C1QTNF7, C1orf122, C3orf18, C6, C9orf78, CA10, CA11, CA12, CA14, CA2, CA5B, CAB39, CACNA1H, CACNA2D1, CALCR, CALD1, CALM2, CALY, CAMK2N1, CAMTA1, CANX, CAP1, CAPN2, CAPN3, CAPZB, CARD10, CASC3, CASP1, CASP14, CASR, CATSPER4, CAV3, CAVIN2, CBFB, CBLB, CBLN2, CBR1, CBX1, CBX6, CCDC190, CCDC3, CCDC47, CCL16, CCN1, CCN2, CCN4, CCNB2, CCND2, CCNI, CCP110, CCR5, CCSER2, CCT4, CCT5, CCT7, CD101, CD24, CD248, CD4, CD47, CD5, CD59, CD63, CD7, CD74, CD81, CD9, CD99L2, CDA, CDC16, CDC20, CDC37, CDC42BPB, CDC42EP1, CDC45, CDCA2, CDCA5, CDCA7, CDCA8, CDH19, CDH2, CDK18, CDK5RAP3, CDKN1B, CEACAM20, CEACAM4, CEBPB, CELSR2, CENPA, CENPW, CEP19, CEP192, CEP55, CERS4, CERT1, CFAP100, CFDP1, CFH, CFL1, CFL2, CHCHD2, CHCHD6, CHEK2, CHGA, CHMP4A, CHMP5, CHN1, CHRNA1, CHRNA6, CHST3, CHST6, CHTOP, CIAO2B, CIC, CIPC, CIRBP, CITED1, CITED2, CITED4, CIZ1, CKB, CKS2, CLCA4, CLCNKA, CLDN12, CLDN2, CLDND1, CLEC10A, CLEC3B, CLIC5, CLIP2, CLMP, CLOCK, CLPS, CLTA, CLU, CMAS, CMTM5, CNBD2, CNDP1, CNDP2, CNIH2, CNN3, CNOT2, CNOT6L, CNP, CNPY2, CNTN2, CNTNAP4, COA4, COBL, COL12A1, COL13A1, COL18A1, COL1A1, COL1A2, COL21A1, COL3A1, COL4A1, COL4A2, COL5A1, COL5A2, COL6A1, COL6A2, COL6A3, COL7A1, COL9A2, COLGALT2, COMMD9, COPA, COPS5, COPS8, COPS9, CORIN, COX16, COX20, COX4I1, COX5A, COX5B, COX6A1, COX6B1, COX6C, COX7A2, COX7B, COX7C, COX8A, COXFA4, CPA3, CPLANE2, CPNE2, CPZ, CREG1, CRELD2, CRIPT, CRIPTO, CRMP1, CRY2, CRYAB, CRYL1, CSAG1, CSF2, CSMD3, CSNK1A1, CSPG5, CSRP1, CST1, CST11, CST2, CST3, CST7, CST8, CTCF, CTNNA1, CTNNA2, CTNND2, CTSB, CTSE, CTSH, CTSK, CTTN, CUEDC1, CUEDC2, CXADR, CXCL10, CXCL5, CXCL6, CXCR4, CYB5R2, CYB5R3, CYBC1, CYC1, CYCS, CYFIP1, CYLC2, CYP26A1, CYP27A1, CYP2A6, CYP2J2, CYP4Z1, CYTH1, DAAM2, DAB2, DAD1, DAOA, DARS1, DAZAP2, DBI, DCTN1, DCTN2, DCTN3, DCTN6, DCXR, DDAH2, DDHD2, DDIT4L, DDR1, DDX24, DDX5, DEFB103A, DEFB112, DENR, DGKZ, DHRS7, DKK3, DLL1, DMRT2, DNAAF9, DNAH3, DNAI3, DNAJB6, DNAJC15, DNAJC4, DNAJC5B, DNAJC5G, DNAJC8, DNASE1L3, DNER, DNM2, DNM3, DNMBP, DOCK1, DOCK10, DOCK3, DOCK9, DPP8, DPPA4, DPYSL2, DPYSL3, DRAP1, DSC2, DSTN, DTNA, DTX3, DUSP5, DUSP7, DUSP8, DVL1, DYNC1I1, DYNC1I2, DYNC1LI2, DYNLL1, DYNLRB1, DYNLT1, DYNLT2, DYRK1B, DZIP1L, E2F7, EBI3, ECE2, ECH1, ECHS1, EDNRA, EEF1A1, EEF1A2, EEF1D, EEF1G, EEF2, EEIG1, EFCAB12, EFCAB14, EFHD1, EFNA1, EFS, EGFR, EHBP1, EHD2, EHF, EI24, EIF1, EIF1AX, EIF2S2, EIF4A1, EIF4A2, EIF4G2, ELAPOR2, ELAVL3, ELOB, ELOC, ELOVL1, EMC7, EMILIN2, EML5, EN1, ENG, ENO1, ENO2, ENPEP, ENPP1, ENPP2, ENPP4, EPB41L1, EPB41L3, EPHA10, EPHA7, EPHB4, EPS15, EPSTI1, ERBIN, ERH, ESCO2, ESD, ETFB, EVC, EVC2, EVI2A, EVL, EWSR1, EXOC7, EYA2, F2R, F3, F8A1, F9, FA2H, FAAH, FABP4, FABP5, FABP7, FAIM2, FAM13C, FAM217B, FAM53B, FAM89A, FAM9B, FANCD2, FAU, FBXL16, FBXO21, FBXO32, FBXW11, FCER1A, FCGR2B, FCHO2, FCHSD2, FDFT1, FEZ1, FEZ2, FGA, FGF21, FGFR2, FHIP2A, FHL1, FHL2, FHOD1, FKBP11, FKBP3, FLOT1, FMO3, FN1, FN3KRP, FNBP1, FNDC4, FNTA, FOLH1, FOLR1, FOS, FOXC1, FOXC2, FOXD1, FOXD2, FOXE1, FOXF2, FOXJ3, FRAS1, FREM1, FSCN1, FSCN2, FST, FSTL1, FTH1, FTL, FTMT, FUBP3, FUCA2, FUNDC1, FUS, FUT8, FXYD6, FXYD7, FYB1, FYB2, FYN, FZD2, FZD6, GAB2, GABARAP, GABARAPL1, GABARAPL2, GABBR1, GABRA5, GADD45G, GAK, GAL3ST1, GALNT15, GALNT18, GAP43, GAPDH, GARNL3, GATAD2B, GATM, GBE1, GBP5, GCA, GCNT2, GCSH, GET1, GFAP, GFOD1, GGT1, GHITM, GIP, GIPC1, GIT1, GJB1, GK2, GLG1, GLI1, GLIPR1, GLP1R, GLRA3, GLT8D2, GLUD1, GLUL, GM2A, GMDS, GMFB, GNAI1, GNAI2, GNAO1, GNAS, GNAZ, GNB1, GNG3, GNG7, GNPTG, GOLGA8A, GORASP1, GPD1, GPI, GPM6A, GPM6B, GPR17, GPR174, GPR37, GPR37L1, GPR62, GPR65, GPRC5A, GPRC5B, GPRC6A, GPSM2, GPT2, GPX1, GPX4, GPX5, GRB2, GRIA2, GRIN2B, GRIP1, GRM3, GSDMA, GSN, GSTA2, GSTA3, GSTA4, GSTO1, GSTP1, GTF2A2, GTF2B, GTF2H5, GTF3A, GUK1, H1-6, H2AX, H2AZ1, H2BC21, H3-3B, H3C12, H4C3, H4C4, HABP4, HACD4, HADHB, HAMP, HAO1, HAPLN2, HCFC1R1, HCRT, HDAC5, HDDC2, HDHD2, HELZ2, HES5, HES6, HFM1, HID1, HIGD1A, HIGD2A, HINT1, HIP1, HK2, HLA-A, HLA-C, HLA-DMB, HLA-DPA1, HLA-DRA, HLA-DRB4, HMBS, HMGB1, HMGB4, HMGN2, HMGN3, HMMR, HNRNPA2B1, HNRNPC, HNRNPDL, HNRNPH3, HNRNPK, HNRNPM, HNRNPR, HOXD1, HPCAL1, HPS6, HSBP1, HSD17B10, HSD17B12, HSD17B2, HSD17B4, HSPA12A, HSPA1A, HSPA2, HSPA8, HSPB1, HSPE1, HTATSF1, HTR2B, HTR5A, HTRA1, HYAL4, ICOS, ID1, ID2, IDH3A, IFIT2, IFITM1, IFNA8, IGBP1, IGFBP1, IGFBP2, IGFBP4, IGFBP6, IGSF9B, IL13, IL15, IL17D, IL1RAPL2, IL4I1, IMP3, INPP1, INPP5F, IPO13, IQGAP3, IRAK3, IRF1, IRF2BPL, IRS1, ISL1, ISLR, ISYNA1, ITGA11, ITGA4, ITGA6, ITGA8, ITGAE, ITGB1BP1, ITM2A, ITM2B, ITM2C, ITPK1, ITPKB, JAM3, JTB, JUND, KAT6A, KBTBD11, KCNA3, KCNA7, KCNAB1, KCNE4, KCNJ10, KCNJ3, KCNK10, KCNK12, KCNK16, KCNMB1, KCNMB4, KCNQ2, KCNT1, KCTD3, KDELR3, KDSR, KEAP1, KHDRBS1, KHSRP, KIAA0408, KIAA0513, KIAA1217, KIDINS220, KIF13B, KIF1A, KIF1B, KIF20A, KIF21A, KIF5C, KIF7, KIF9, KIFC1, KITLG, KLF13, KLF2, KLF3, KLHDC7B, KLHL2, KLHL3, KLK6, KLRD1, KRT23, KRTAP17-1, KRTAP9-8, KRTCAP2, KTN1, KYNU, LACTB2, LAD1, LAMA5, LAMB1, LAMB3, LAMC1, LAMP2, LAMTOR5, LANCL1, LANCL3, LAP3, LARGE1, LARP1, LARP6, LBR, LCE1B, LCK, LEPR, LGI3, LHFPL1, LHFPL3, LHPP, LHX2, LHX5, LILRB5, LIPA, LIPM, LITAF, LMBRD1, LMO4, LMTK1, LOX, LOXL4, LRATD2, LRG1, LRP4, LRPAP1, LRRC17, LRRC19, LRRC31, LRRC4B, LRRC4C, LRRC52, LRRC8D, LRRFIP2, LSAMP, LSM3, LTAP1, LUC7L3, LUM, LUZP1, LYPD4, LYZL6, MAG, MAGEA12, MAGEA8, MAGEH1, MAL, MAMDC2, MAN1A1, MAN2A1, MAN2A2, MAN2C1, MAP1A, MAP1B, MAP1LC3B, MAP2K1, MAP3K19, MAP3K7CL, MAP4, MAP4K4, MAP6D1, MAP7, MAP7D1, MAPK8IP1, MAPRE2, MAPT, MARCKSL1, MARK3, MAST3, MBNL1, MBP, MCF2L, MCM7, MCTP2, MCUR1, MDH1, MEA1, MED12L, MEF2B, MEIS1, MELK, METAP2, METRN, MFAP3, MFAP4, MFN2, MGARP, MGAT3, MGST3, MICOS10, MICU1, MIF, MILR1, MIOX, MLLT11, MLPH, MMP16, MMP20, MMP26, MMRN2, MOBP, MOG, MOGAT1, MORF4L1, MORF4L2, MPC1, MPDZ, MPP2, MPP4, MPP7, MPV17, MRFAP1, MRFAP1L1, MRGPRF, MRPL20, MRPL33, MRPL51, MRPL53, MRPL57, MRPS14, MRPS26, MRTFB, MSANTD4, MSC, MSMO1, MSRA, MSRB3, MT1F, MT1G, MT1X, MT3, MTCH1, MTCH2, MTDH, MTMR4, MTPAP, MTSS1, MUC3B, MUC6, MUSK, MXRA5, MYC, MYH9, MYL6, MYL9, MYLK, MYO10, MYO15A, MYO1B, MYO7B, MYOF, MYOT, MYRF, N4BP2L2, NAA38, NAALADL1, NACA, NAP1L1, NARS1, NAXE, NBL1, NBR1, NCALD, NCAM2, NCOA1, NCOA6, NCS1, NDFIP1, NDP, NDRG1, NDRG2, NDRG4, NDUFA1, NDUFA11, NDUFA12, NDUFA13, NDUFA3, NDUFA5, NDUFA7, NDUFA8, NDUFAB1, NDUFB1, NDUFB2, NDUFB4, NDUFB5, NDUFB8, NDUFC1, NDUFC2, NDUFS1, NDUFS3, NDUFS7, NDUFV2, NECAB1, NEDD8, NELFE, NEMF, NENF, NFASC, NFATC1, NFE2L2, NFIA, NFIB, NFIL3, NFKB2, NFKBIA, NGFR, NGRN, NID2, NIF3L1, NINJ1, NINJ2, NISCH, NKD2, NKX2-2, NKX3-2, NKX6-2, NLGN1, NLGN3, NLK, NME2, NMRK2, NNAT, NOCT, NOMO1, NOMO3, NOP53, NOTCH3, NOVA1, NPAS2, NPAS3, NPC1, NPC1L1, NPC2, NPR1, NR1H4, NR2F1, NR6A1, NRBP2, NRCAM, NRP1, NSMCE1, NTN4, NUAK1, NUCKS1, NUCLEOLIN, NUDCD2, NUDT10, NUDT3, NUP133, NUP188, NUTF2, NXPE3, OAS2, OAT, OAZ1, OCIAD1, OGA, OLFML1, OLFML2A, OLIG1, OLIG2, OMG, OPN1SW, OR10H5, OR2C3, OR2M7, OR2T10, OR2Y1, OR4C3, OR4K14, OR51D1, OR51I2, OR56B1, OR5AK2, OR5C1, OR5H1, OR5L2, OR6C74, OR6N2, OR6X1, OR8B8, OR8S1, ORM1, OSBPL1A, OSBPL2, OSBPL9, OSR1, OVCH2, OXTR, P2RX1, P2RX7, P3H3, P3H4, PABPC1, PACC1, PACSIN2, PAFAH1B1, PAG1, PAGE3, PAIP1, PAIP2, PALLD, PAM, PAPOLB, PAPPA, PAPPA2, PAPSS2, PAQR4, PAQR6, PAQR7, PAQR8, PAQR9, PARK7, PARP1, PASD1, PAWR, PAX5, PAX8, PBK, PBX4, PCDH10, PCDH17, PCDH18, PCDH9, PCDHA11, PCDHA8, PCDHGA2, PCDHGA4, PCLAF, PCMT1, PCOLCE, PCSK1N, PCSK6, PDC, PDCD6IP, PDCL3, PDE11A, PDE3A, PDE4D, PDE6A, PDE6D, PDE7B, PDGFA, PDGFRL, PDHB, PDIA3, PDILT, PDLIM1, PDXK, PEA15, PEAR1, PEG10, PELP1, PEPD, PER3, PEX5L, PFDN2, PFDN4, PFDN5, PFKFB3, PFKFB4, PFN1, PGAM1, PGBD5, PGF, PGR, PGRMC1, PHACTR2, PHACTR3, PHF7, PHGDH, PHLDA1, PHLDA2, PHLDB1, PHLDB2, PHOSPHO1, PHPT1, PHYHIPL, PI15, PI4KA, PIEZO2, PIK3C2B, PIK3CD, PIK3R1, PIMREG, PIN1, PINK1, PIP4K2A, PIR, PITHD1, PITX2, PJA2, PKHD1L1, PKIA, PKP4, PLA2G4C, PLA2R1, PLAAT3, PLAC8, PLAU, PLCH2, PLCL1, PLCXD2, PLD4, PLEK, PLEK2, PLEKHA1, PLEKHB1, PLEKHB2, PLEKHH1, PLK4, PLLP, PLP1, PLPP1, PLPP2, PLPP3, PLPPR4, PLS3, PLXNB1, PLXNB3, PMAIP1, PMEL, PMP2, PMP22, PMVK, PNLIP, PNMA1, PNN, PNRC1, POC1A, POC1B, POGK, POGLUT3, POLL, POLQ, POLR2F, POLR2I, POM121, PON2, POPDC3, POU1F1, POU3F2, PPA1, PPIA, PPM1B, PPP1CB, PPP1CC, PPP1R11, PPP1R14A, PPP1R16B, PPP1R17, PPP2CA, PPP2R2A, PPT1, PRB3, PRC1, PRCP, PRDM10, PRDM2, PRDX1, PRDX5, PRDX6, PREX1, PRIM2, PRKACA, PRKAG2, PRKCZ, PRKG1, PRM2, PRNP, PROC, PRODH, PROX1, PRPSAP2, PRRX1, PRSS23, PRSS27, PRUNE2, PSAP, PSAT1, PSD2, PSENEN, PSG1, PSG7, PSMA1, PSMA2, PSMA7, PSMB1, PSMB4, PSMB6, PSMC1, PSMC2, PSMC6, PSMD1, PSMD11, PSMD14, PSMD2, PSMD7, PSRC1, PSTPIP2, PTBP2, PTCHD3, PTER, PTGDS, PTGER2, PTGER3, PTGER4, PTGES, PTGES3, PTGS1, PTH, PTK2, PTN, PTP4A1, PTP4A2, PTPA, PTPN11, PTPN13, PTPN14, PTPN22, PTPN23, PTPRA, PTPRD, PTPRF, PTPRZ1, PTS, PTTG1, PTTG1IP, PUM1, PURA, PXDN, PXK, PYCR2, QDPR, QRFPR, RAB10, RAB11FIP4, RAB11FIP5, RAB13, RAB14, RAB31, RAB33A, RAB3D, RAB40B, RAB4A, RAB4B, RAB9A, RABEPK, RABGAP1, RAC1, RACK1, RAG1, RALBP1, RAMP1, RAN, RANBP17, RAP1A, RAP1B, RARB, RASA3, RASGRP3, RASSF2, RB1, RBBP7, RBM17, RBM20, RBM24, RBM25, RBM3, RBM5, RBM8A, RBMS2, RBP1, RBP7, RBX1, RCAN2, RDX, RENBP, RGMA, RGMB, RGS4, RHD, RHEB, RHOA, RHOD, RHOG, RIBC1, RING1, RNASE1, RNASE3, RNASE7, RND3, RNF103, RNF115, RNF13, RNF130, RNF14, RNF141, RNF144A, RNF187, RNF39, RNF5, RNF7, RNF8, RNH1, RNPS1, RO60, ROMO1, ROR2, RPL10A, RPL11, RPL12, RPL13, RPL13A, RPL14, RPL15, RPL18, RPL18A, RPL21, RPL22L1, RPL23, RPL23A, RPL26, RPL26L1, RPL27, RPL27A, RPL28, RPL29, RPL3, RPL30, RPL31, RPL32, RPL35, RPL36, RPL36A, RPL36AL, RPL37, RPL37A, RPL38, RPL39, RPL4, RPL41, RPL5, RPL7, RPL7A, RPL9, RPLP0, RPLP1, RPLP2, RPS10, RPS11, RPS12, RPS15, RPS15A, RPS16, RPS17, RPS18, RPS19, RPS2, RPS20, RPS21, RPS23, RPS24, RPS25, RPS26, RPS27, RPS27A, RPS27L, RPS29, RPS3A, RPS4X, RPS5, RPS6, RPS6KA2, RPS6KA5, RPS7, RPS9, RPSA, RRAGA, RRAGD, RSU1, RTF2, RTN1, RTN3, RTN4, RTP1, RUBCN, RUNX1, RUNX3, RWDD1, RYBP, S100A1, S100A3, S100A4, S100B, S100Z, SAA1, SACS, SAP30, SARAF, SASH1, SBF1, SBK1, SC5D, SCARA3, SCARB2, SCARF2, SCCPDH, SCD, SCG2, SCG3, SCGB2A1, SCGN, SCHIP1, SCN9A, SCOC, SCP2, SCRG1, SCRN1, SDC3, SEC14L1, SEC23B, SEC61A2, SELENOH, SELENOK, SELENOP, SELENOS, SELENOW, SEMA3B, SEMA4D, SEMA6A, SERF1A, SERF2, SERINC1, SERP1, SERPINA2, SERPINB11, SERPINB4, SERPINC1, SERPINE2, SERPINH1, SERTAD2, SERTAD4, SESTD1, SET, SF1, SF3B1, SF3B2, SFT2D1, SGCB, SGK1, SH3BGRL3, SH3BP5, SH3GL2, SH3GL3, SHANK2, SHANK3, SHC4, SHISAL1, SHOX, SHTN1, SIPA1L2, SIRT2, SIX1, SIX2, SIX4, SKP1, SLC10A2, SLC11A2, SLC13A1, SLC16A3, SLC17A7, SLC1A3, SLC1A5, SLC22A17, SLC22A23, SLC22A7, SLC25A18, SLC25A23, SLC25A3, SLC25A30, SLC25A36, SLC25A4, SLC25A5, SLC27A1, SLC2A12, SLC30A7, SLC31A2, SLC35A5, SLC35B1, SLC35G1, SLC39A14, SLC44A1, SLC44A5, SLC45A2, SLC4A10, SLC4A7, SLC5A11, SLC5A3, SLC6A1, SLC6A4, SLC6A8, SLC71A1, SLC7A1, SLC7A14, SLC9A1, SLC9A7, SLCO3A1, SLCO6A1, SLFN5, SLIRP, SLITRK6, SMAP1, SMARCA4, SMIM29, SMOX, SMR3A, SMTN, SNAI2, SNAP25, SNAP91, SNCA, SNRPB2, SNRPD2, SNRPD3, SNRPG, SNTB1, SNU13, SNW1, SNX1, SNX10, SNX19, SNX22, SNX27, SNX3, SNX6, SOD1, SORBS1, SORL1, SORT1, SOX10, SOX2, SOX8, SPACA1, SPANXB1, SPARC, SPARCL1, SPATS1, SPCS1, SPCS2, SPEN, SPINK5, SPINT1, SPOCK1, SPON2, SPOP, SPP1, SPRED1, SPRED3, SPRR2F, SPRY2, SPRY4, SPSB1, SPTSSA, SRA1, SRI, SRP14, SRPK2, SRPX2, SRRM1, SRSF2, SRSF4, SRSF5, SRSF7, SSNA1, SSR2, SSX1, ST13, ST18, ST3GAL5, ST6GALNAC1, STAMBP, STAMBPL1, STARD3NL, STARD7, STARD8, STAT6, STAU1, STC1, STC2, STIL, STK17B, STK39, STMN1, STMN4, STOX2, STX11, STYK1, SUCLA2, SUGT1, SUMO2, SUN2, SUN3, SURF1, SUV39H2, SV2A, SVBP, SYAP1, SYDE1, SYNE3, SYNJ2, SYNJ2BP, SYNPO, SYT10, SYT11, SYTL2, SYTL3, TAAR6, TACC3, TAF10, TAGLN, TAGLN3, TALDO1, TARDBP, TARS3, TAS2R13, TAS2R8, TASL, TBC1D10B, TBC1D21, TBC1D31, TBCA, TBX2, TBX22, TCEAL2, TCEAL3, TCEAL4, TCEAL6, TCEAL7, TCEAL9, TCF12, TCF4, TCFL5, TCTA, TDRD1, TDRD9, TEAD2, TEC, TENM1, TERF2IP, TESMIN, TEX2, TF, TFAP2A, TFAP2C, TFAP2D, TFPI, TFPI2, TFPT, TFRC, TGFA, TGFB2, TGFBI, TGM1, TGM2, THBS1, THBS4, THPO, THRA, THYN1, TIAM2, TIFA, TIMM8B, TIMMDC1, TIMP1, TINAGL1, TIPARP, TJP1, TJP2, TK1, TLE4, TLR4, TLR6, TLR8, TM2D1, TM2D2, TM4SF1, TM7SF3, TMBIM4, TMCC2, TMED10, TMEFF2, TMEM106B, TMEM14B, TMEM208, TMEM230, TMEM258, TMEM266, TMEM59, TMEM59L, TMEM63A, TMEM70, TMEM71, TMEM87A, TMEM94, TMEM98, TMEM9B, TMPRSS11E, TMPRSS15, TMSB10, TMSB4X, TMTC4, TNFAIP8, TNFRSF10D, TNFRSF11B, TNFRSF1A, TNFRSF21, TNFSF15, TNFSF18, TNIK, TNK2, TNKS2, TNN, TNNC2, TNNT2, TOMM20, TOMM7, TOP2A, TP53BP2, TP53I11, TP63, TPGS2, TPI1, TPM1, TPM2, TPP1, TPPP, TPRN, TPST2, TPT1, TPX2, TRA2B, TRAM2, TRAT1, TRIM2, TRIM22, TRIM25, TRIM38, TRIM5, TRIM8, TRIM9, TRPC6, TSBP1, TSC22D4, TSPAN15, TSPAN3, TSPAN4, TSPAN5, TSPAN7, TSPAN9, TSSK4, TTC1, TTC14, TTC9B, TTK, TTLL2, TTLL7, TTN, TTYH1, TTYH2, TUBA4B, TUBB2A, TUBB2B, TUBG2, TULP4, TWIST1, TXN, TXNIP, TXNL4A, TYRO3, U2AF1, UBA52, UBASH3A, UBASH3B, UBB, UBC, UBE2A, UBE2C, UBE2D2, UBE2D3, UBE2L3, UBE2R2, UBE2V2, UBE4A, UBL3, UBL5, UCHL1, UCK1, UFC1, UGDH, UGT2B15, UGT2B4, UGT8, ULK2, UNC13A, UNC45A, UPF3A, UPK1B, UQCR10, UQCRFS1, UQCRH, UQCRQ, USP11, USP21, USP26, USP29, USP43, USP9X, UXT, VAMP2, VAMP3, VAPA, VASH1, VBP1, VCL, VDAC1, VDAC2, VDAC3, VGF, VGLL3, VKORC1, VLDLR, VNN1, VPS26A, VSNL1, VTI1B, VWA1, VXN, WAC, WASHC3, WASL, WBP1, WBP2, WBP4, WDR45B, WDR47, WDR6, WEE1, WFDC10B, WNT5A, WNT5B, WSB1, WTIP, WWP1, XAGE5, XG, XKR3, XRCC5, XRCC6, YAP1, YBX3, YEATS2, YES1, YPEL2, YPEL3, YTHDF1, YTHDF2, YWHAB, YWHAG, YWHAH, YWHAQ, YWHAZ, YY1AP1, ZBED2, ZBP1, ZBTB20, ZCCHC14, ZCCHC17, ZDHHC11, ZDHHC14, ZDHHC17, ZFP36, ZFR, ZFYVE16, ZFYVE21, ZIC4, ZNF100, ZNF146, ZNF189, ZNF229, ZNF24, ZNF281, ZNF423, ZNF462, ZNF473, ZNF501, ZNF532, ZNF536, ZNF618, ZNF619, ZNF623, ZNF706, ZNF91, ZNHIT1, ZP3, ZSCAN2, ZSCAN25
Column: cddis2017368x4.xls-2321-SYMBOL; cddis2017368x4.xls-2321-Info0
Caption: Click here for additional data file

Paper: PMC5596556 (part 1 of 2)
